Paper: PMC12684887
Source: Rummagene, which extracts columns of genes from supplementary tables. Genes are given as human symbols even where the study used another organism, and not in the table's order.

Column: pnas.2421755122.sapp.pdf-16-Genes
Genes (31): ABLIM2, ACOX3, ADAP2, AFAP1, ANKRD34C, ARV1, ASIC2, CTNNA2, DOK7, FAM184B, FAM89A, HTRA3, LDB2, LRPAP1, MAEA, MAN2B2, MTHFS, PHF21B, PPP2R2C, PROM1, RAB28, RHBDL3, RHOT1, RNF135, S100P, SH3TC1, SORCS2, TAPT1, TMED3, TRMT44, UVSSA
